Paper: PMC9696940
Source: Rummagene, which extracts columns of genes from supplementary tables. Genes are given as human symbols even where the study used another organism, and not in the table's order.

Column: pharmaceuticals-15-01411.nxml--Agent
Caption: effects of CAFs on cisplatin resistance in NSCLC have also received considerable research attention (**Table 2**)  Cancer-associated fibroblast-mediated drug resistance in chemotherapyIL-6IL-11IGFCollagen type ICCL5GAS6GGT5ANXA3
Genes (7): GAS6, CCL5, ANXA3, IL6, GGT5, IGF1, IL11
